Gene lists read by software from the paper's tables and supplementary files (Rummagene). Names were converted to human gene symbols, whatever the organism studied; row order is not kept.

Genes (729): ABLIM1, LYPD2, MORF4L2, CTNNB1, DDX60, GRN, ADIRF, KLK13, SERPINB3, HLA-C, PRSS23, RPSA, CXCL14, DMKN, NET1, RSL24D1, MXD1, GM2A, ROCK2, CKB, TMF1, MESD, IQGAP1, IFI6, STN1, CLIC4, SHISA5, EPHB4, CHCHD10, GLS, MTDH, PSME2, SULT2B1, TSPAN6, NCCRP1, FLNA, XPO1, RPS10, PDIA3, FTL, ZNF185, ANXA3, TMPRSS11A, EIF2AK2, ARPC1B, NPC2, COL7A1, DSE, LTBP2, HEBP2, TMCO1, TM9SF3, MANF, TOMM7, RSU1, MYOF, BST2, HSPA8, ODC1, SERPINB1, GPNMB, VKORC1, ANXA11, FGFBP1, VPS13C, RPL29, CPT1A, IL1RN, TAX1BP1, SERPING1, CLIC3, OAS2, TPBG, NMT1, MAP4, TALDO1, TUT4, JAG1, CRYAB, FRMD4B, TMOD3, FSCN1, KRT13, SON, IGF1R, CMTM3, THBS1, CDK5RAP2, MFAP5, IL1B, CSTB, CCT8, APOL6, COL4A1, COL3A1, ITGA2, GSTM3, PITX1, GNB1, PLAC8, PPL, RPS17, ALDH3A2, TRAM1, PKM, UCHL1, PXDN, SPATS2L, GJA1, LAMTOR1, HSPB8, S100P, TOP2A, KRT5, P4HB, CNIH4, HSPE1, HIGD1A, VIM, CXCL2, TCEAL9, GSTA1, ITPR2, FOXP1, NUSAP1, SLC38A2, U2SURP, SELENOP, ATF7IP, ATN1, TIMP1, PAX9, FABP5, RAB11A, TTC9, RPS27L, XPR1, VSNL1, ACSL4, RPL3, GSS, ARPP19, PRDX1, P3H2, COL17A1, PIK3R1, CDK6, ECM1, PIR, MGP, PNISR, CTSC, SLURP1, FTH1, CTSV, MT1G, IFI27, CDCP1, PSMD6, SPINK5, PDPN, MYL9, PRKAR1A, MMP13, DBI, TMEM40, TMPRSS11E, EFEMP1, ALDH1A1, COL5A1, STAT2, ACTN1, GRPEL2, PLEK2, ANXA2, TXN, SPARC, COL12A1, NFIB, SEC62, THOC7, KLK10, HES1, ATP1B3, OAS3, RPS8, ITGAV, FYB1, ADAM10, CTSB, S100A9, HSPD1, TMPRSS4, IRF2BP2, PDIA6, CAMSAP2, RPL26L1, ALDH3A1, IFITM1, SLC1A3, CEACAM5, PPFIBP1, PTPN12, SMG1, KRT8, ZFP36L2, HSP90AA1, RPS12, IFIT1, TMPRSS11B, NKTR, SPRR2E, HCFC1R1, RPL41, CD81, SOX2, NDUFS5, H2AJ, PFN1, GCHFR, RNF213, SCEL, RBX1, PTPN13, JMJD1C, INHBA, PPP1CA, TCEAL4, CSDE1, ADGRF1, LITAF, TMEM165, NOL8, S100A12, ACTR2, PTHLH, APOL1, DDX3Y, XAF1, NEDD8, MBNL1, ATP2A2, HLA-DRA, TNNT1, SLC16A1, SPRR1A, TMSB4X, CALD1, RSAD2, BSG, CCL3L1, IL18, DCN, STAT1, B2M, SDC1, DDX17, ERO1A, GLG1, NFE2L1, NQO1, SDCBP2, MIF, POLR2L, LGALS3, PRSS27, IGFBP5, TNC, CCND1, GBP6, ROCK1, CAPN2, RPL24, GABARAPL2, CYB5R1, SPINK7, EMP3, APP, TACSTD2, RACK1, TNFRSF12A, ITGA3, SPRR3, HADHA, IVNS1ABP, LGALS7, WNK1, ITGB4, EPHX1, TMEM258, LMO7, PTPRF, MYL12B, GPX1, EPS8L1, COL1A2, HPGD, IL36A, LAMP2, EEF1A1, SHC1, AGR2, KIDINS220, ITGB6, MT2A, BCLAF1, PI3, SERPINB5, CXCL3, CRIM1, LAMB1, DST, CXCL8, PSAP, CLDN7, NDUFA13, CLCA4, SH3BGRL3, ZNF655, RPL13, APLP2, PTGFRN, ABCA1, CRNN, SAMHD1, RPL18A, EHF, S100A2, CALM1, RPL27, CALB1, H1-2, ITCH, GNAS, UBE2C, UQCRC1, CTSZ, EIF3A, KLF5, RSL1D1, VCP, PRDX5, NFKBIA, LTBP1, TGOLN2, CCL3, FST, RPS15A, A2M, DSG3, RPL10A, KLF10, GOLIM4, EEF2, PIGU, IGFBP2, SPP1, CBX3, DENND10, RPL7, TRIM22, GPT2, KRT78, RIGI, HSPG2, TMED4, KRT14, ETS2, MYH9, PRNP, RBIS, CCDC88A, GJB2, TPM1, RANBP9, EIF1AY, IFI44, LTBR, UACA, CD24, SERPINB2, UCHL3, CXADR, IFIT3, S100A8, RPL6, MEF2A, CCL4L2, RBP1, SEC31A, CA2, TNS4, ITGB1, TMSB10, SRSF5, SERPINB13, SERF2, LAMTOR5, CD164, TRIT1, CYC1, KRT6A, TMA7, CD109, COXFA4L3, YWHAZ, CAST, POLR2B, IGFBP3, GCLM, CXCL17, TRMT112, DNAJB1, CD74, ATP1A1, RPL28, TKT, C6orf132, TRIM16, PPFIA1, RAB11FIP1, COL1A1, NDUFB8, FLNB, LIMA1, SP100, CTSD, NAMPT, AREG, SLC38A1, MAL, ELF3, AKR1C2, CSTA, CYP4F11, TXNRD1, NTRK2, LAMC2, SGK1, F3, HIF1A, PITPNB, SSR3, ZC3H7B, DKK3, HLA-DPA1, NCOA7, RPL34, CAV1, PPIB, CEACAM6, RHOA, PTGR1, CD59, ERRFI1, PTPN14, CRISP3, EPCAM, THBS2, MORF4L1, MMP10, IGFBP7, TMED9, MBNL2, CENPF, HSPA5, ASCC3, FNDC3B, ARL6IP5, GBP1, PFDN5, NDUFB4, PCDH7, BASP1, LAMB3, DSC3, COL6A3, TAPBP, TMEM45A, CCNB1, CD44, TENM2, PPDPF, NDUFC1, STMN1, SERPINE1, STON2, REL, LAMA3, CFL1, AKR1C3, PLAU, COX17, FMNL2, CCND2, RPS27, MYO1B, MT1E, RIOK3, TM9SF2, H1-0, CD151, S100A7, PLOD2, ANXA5, AHNAK, BLVRB, EIF2S2, IGFBP4, ANKRD37, ATP5PO, PHLDA1, CAPG, ADAR, TXNIP, MUC21, KRT6C, CRTAP, UBA6, KRT19, NIBAN2, PDZK1IP1, LGALS1, PLIN3, MYLK, ISG15, IFIH1, DUSP6, ATRX, SRSF11, CYSRT1, UBE2L6, NPM1, SEMA3C, CAVIN1, CSPG4, RPL26, MYADM, KDM5A, COX5A, SELENOF, MUC4, EOGT, SPRR2A, MMP3, ACTB, NRIP1, CCL4, IFI44L, MT-CYB, EPSTI1, ARLN, SASH1, DDX1, CEBPB, PTP4A1, SELENOM, GLUL, SQSTM1, CAV2, RPL32, CDH13, SLFN5, SERPINB7, RPS6, TMEM87A, LCN2, LGALS3BP, NDUFA3, SLC7A1, PSMA7, UPP1, SERPINE2, CANX, CLSTN1, RAB31, COXFA4L2, TPRG1, DUSP5, MICOS10, CKAP4, TUBA1B, UBC, ME1, CLCA2, GPRC5A, SH3BGRL2, ANO1, KRT7, TIAL1, FADD, PSCA, FERMT1, MX2, GOLGA4, TRIP10, FCHO2, HILPDA, AIF1L, LAPTM4A, UROD, CNFN, RPL39, TINAGL1, BLCAP, CDH3, MUC1, MX1, FAT1, COL5A2, SERINC1, ELOB, DSG2, SLPI, RAB25, CES1, HMGA1, TGM3, ANXA1, PDGFA, RPL4, CRCT1, SERINC2, SPRR2D, NTS, FHL2, MMP1, FAM204A, ADH7, SLC2A1, UBA3, ZRANB2, AKR1B10, AP2B1, LY6D, MIEN1, SLC38A5, ARID5B, FXYD5, DDX21, CTSL, TMPRSS11D, PARK7, RPL11, FLII, HOPX, CTTN, RHOB, TNFAIP3, ATP5PF, PMEPA1, PRSS22, GLTP, UTY, SRP72, C1R, CCL2, HLA-B, HSPB1, NRBF2, ITM2B, GPX2, MYL6, HTRA1, OST4, STOM, DHRS9, OCIAD2, CDKN3, DYNLRB1, PDCD5, EMP1, FAM120A, NPTN, ERAP2, SACK1D, IFITM3, YARS1, KDELR2, SPTBN1, PHLDA2, FBXW2, CNN2, ITGA6, IGFBP6, RPN2, SAT1, RARS1, CALU, MMP14, CALR, SFRP1, SBSN, RHCG, KLK11, RPS24, LNX1, KRT4, RAB6A, LDHA, DAAM1, MT1X, LAMC1, COL4A2, SGCB, CLDN4, RPS18, PGD, TNRC6B, ZKSCAN1, LRP1, SFN, IL1RAP, PRSS3, SPRR1B, DOCK1, TMED2, A2ML1, PAICS, RBFOX2, TGFBI, TBCB, MYL12A, FKBP1A, RUNX1, NRG1, AKR1C1, RTN4, MRPL21
Column: 13073_2024_1320_MOESM5_ESM.xlsx-cluster6_diffgenes-gene_id

Genes (1740): MEX3A, LBR, CAPN2, ACOT13, RBM3, COL9A2, YWHAE, UBA6, SESN3, SH3GLB1, GLI2, CAV2, JUNB, SREK1IP1, USP10, COBLL1, TAX1BP1, MT1E, MYL12A, RAB4A, NEDD9, BET1, UPP1, IFITM3, CWC22, ORMDL1, ANXA1, SMDT1, QTMAN, MAL, ETV1, STN1, CKS1B, STAT1, SOSTDC1, HDGFL3, SEMA3C, NT5DC2, HDAC4, KIAA0232, BOD1, TAF6, EEF1B2, CCDC190, GSTA1, CTDSP1, TMEM14A, MRPL51, CD24, CFAP20, ATP6V1G1, CDH11, RPS21, HDAC2, DAPP1, MT-ND1, ENO1, H2AJ, COX4I1, MT2A, PIMREG, UBC, B3GNT5, SCNM1, EIF4EBP1, CACYBP, RCN2, NTPCR, IFI27, SCPEP1, XAF1, MYBL2, S100A10, IFT57, ORC4, RAD21, ATXN2L, RHCG, SERPINH1, MACROH2A1, SLC2A1, BOK, LIMS1, UBE2S, MCM5, LAPTM4B, TYMP, CTSD, AAMP, PSMA4, APH1A, NFIA, RPS9, TYMS, UQCRC2, CCNG1, PSME3IP1, FLAD1, EMP1, SLC39A10, ZNF185, FBXL5, ZMAT2, DSG3, MT-CO1, CMSS1, BCL11B, MIMS2, HINT1, COA5, PTHLH, PLCB4, CFAP36, HSF1, RBIS, MSH2, BCAP31, ATP5F1E, MRPL52, SNRNP25, PPP4R3B, LIMS2, WDR72, PRNP, FAM229B, HNRNPA0, KRT15, SH3BGRL2, GLTP, AKIRIN1, TEX9, SNRPG, UXT, PRELID1, NAP1L1, ANXA3, TRIM2, MAGED2, CCT4, HSPA1B, EEF2, MAGOHB, SDC1, ECI2, IP6K2, ATF2, GADD45G, CCT6A, DLX5, TCEAL9, NSD3, TBC1D7, NCOA3, ABI1, TOMM7, NDFIP2, TTC32, AGR2, CCNB1IP1, SUGT1, HLA-B, HLA-A, APRT, CTSC, SH3BGRL, C15orf61, BUD31, CHCHD2, IL1RAP, PPIE, MUC1, ZNF3, SPRR2D, TAF11, TCF4, SDCBP2, KLF4, ZFAND5, BOD1L1, ZNF428, ZFHX3, NDUFA12, GM2A, IFT74, COMMD6, TMEM14B, GCLC, NOP53, JUP, HNRNPD, SNRPA, HJURP, FRMD6, CENPF, RPL18, CHD3, RAB25, HSP90AB1, TUSC3, RPL37A, HNRNPH1, SMIM20, HPGD, SGK1, SCN9A, NFIB, SAA1, TUBA4A, TRIM29, NCBP3, ATP5F1D, MED28, PAFAH1B3, IFI6, SERP1, CTSB, RBP4, ZNF814, SOD2, CTNND1, SBDS, STAU1, CIRBP, RPL26L1, UQCC5, TAGLN2, MPZL2, MCM6, NDUFB1, NCOA4, TMEM98, TUFM, H1-0, ARL6IP6, KNSTRN, RPSA, STAT3, EIF3G, ARID4B, TSEN15, SPHK1, SPP1, IFIT1, CCND1, INHBB, SLFN5, ACBD6, LPAR6, PFKP, HAX1, PCNA, YWHAB, IDH3B, H4C3, ARL8B, VPS28, ZNF480, CD58, OCIAD2, DCP2, EID1, TUBA1B, COXFA4L3, OAS3, KRT78, PARP14, ATP1A1, TMPO, MFF, RNF181, DDX46, EIF3E, SMIM10L1, MKNK2, ALDH7A1, SDHAF3, MAGEF1, DDT, NHERF1, BBX, PKIG, FTL, TMEM167A, SRSF9, SPC25, HSPB8, RTF2, PSMD4, YPEL5, DNAJC2, SDCCAG8, UGP2, MARCKSL1, SRPK1, MNS1, NAMPT, RCOR3, FAM161A, ALDH3A2, LGALS1, RHOBTB3, SQOR, FARP1, GCFC2, BEST1, MORN2, KRIT1, HSP90B1, MAP4K4, USP53, TMEM40, UQCRB, PLAC8, GNGT1, ILF3, GSTM4, CAPRIN1, EXOSC8, CYSRT1, ATP5F1C, ZC3H8, IFT27, BFAR, HMGN5, ZNF117, TSPAN17, MRPL55, TAF9, IMP4, NUPR2, TMEM237, ANP32E, DBI, PPP2R1A, PTMA, SIVA1, ARPC3, DENND2C, TPD52, IFT22, OLA1, EMC3, DDX60, TMEM160, CWC27, AKAP9, GBP6, ATP5MK, SLC16A1, RACK1, PITX1, ARL3, TMEM208, ANXA11, CNOT7, LAMA3, DEK, H1-2, TSPAN14, RALGDS, ATP1B1, CDC42, CIAO2B, PON2, MZT2B, DUSP5, ZNF580, IFI44L, PGK1, CALR, SNRPD1, NUCKS1, MCM7, FAAP20, IL20RB, COPE, PDCL3, CSTB, PSAT1, MGST2, RPSA2, RFC4, DNAJC15, CPLX2, CLDN4, LSM2, ALDH9A1, UFC1, MRFAP1L1, MAGEA11, IFT54, TUBB2B, S100A2, PLSCR1, BST2, TMPRSS11D, NOP14, RCN1, TCEA1, SINHCAF, ACBD3, BBLN, SERINC5, CHRM3, SPCS2, UBE2C, NDUFS3, COPS6, SNRPA1, NUBP2, FABP5, METTL21A, STXBP6, NASP, VPS4B, MT-CYB, SLC25A6, RPLP2, SKIC8, IWS1, RUVBL2, DPY30, UGCG, PKP4, BAX, NAA20, EEF1D, PSMB9, SFXN1, LMO4, NCBP2, FDFT1, LDHB, GPR161, NDUFS6, C6orf132, EPS8L2, POLR1C, PHLDA1, RRP15, CNPY3, RPS15, ACTR3, SF3B1, PCM1, RPL14, GNAS, NUTF2, RPL23, EIF2S2, COPS9, STRAP, RPL10, TMPRSS11B, SNRPC, NFKBIA, RNF187, PRPF40A, TOMM22, NDUFB3, RIN2, MT-ND3, BEX2, DGUOK, NDUFB11, DNAH14, CLXN, PRSS3, KRT6B, ATF5, RPS3, COA6, UQCR10, BTG3, PSMB5, GJB6, NME7, SLC25A5, DUT, DTYMK, CDT1, PSAP, XRCC5, POLR2I, KDELR1, SCAND1, VPS72, ECM1, RNASEH2B, COX17, TTC3, MT-ND4L, TMEM128, PPL, HERPUD1, DNAJA1, EIF1B, LTBP1, HSPH1, MYEF2, SFT2D1, ARPC1A, TFDP2, RNF130, INSIG2, SAT1, RPL29, GSN, TMEM185B, SERPINB13, GRN, SVBP, SERPINB4, TIA1, KLHL23, RAD17, LAMB3, NICOL1, MLF2, SMS, SDR16C5, EIF4E2, TMPRSS11A, SMYD2, NDUFA13, UBA2, GSTO1, LUC7L3, PTN, HSPA1A, RPS2, FMO2, ANTXR1, SRSF1, FAT1, EZR, SERBP1, TERF2IP, TRIM16, PAK2, CRMP1, PHF14, ANAPC16, POLR2C, GALNT1, CLINT1, IL1R2, TIMM50, EXOSC5, NDUFS4, PHLDB2, TPM3, PRDX2, TMEM9, CRISP3, BZW1, SBSPON, STMN1, GSTA4, NFE2L2, AP1S1, FERMT1, AKR1C2, CDKN2A, SF3A1, GAK, DLD, PFN2, PKP1, STK25, FBL, SUMO3, FGF13, KRT7, SCD, OPTN, CSTA, TTC9, C22orf39, AIMP2, RNF44, FAM117B, ZNF684, CA2, DNPH1, NUPR1, DTX3L, HNRNPC, NFKBIZ, PSIP1, TPRG1, UQCRH, KMT2E, SELENOP, CD44, MPLKIP, PFDN2, PCNP, SRP9, KIAA1217, RBPJ, SNAPC3, WIF1, SOX2, ERGIC3, RAB13, DDX17, ATP8B2, SAMD9, UQCC2, KRT8, RPS19BP1, GLUL, COMMD8, HOPX, CHODL, NONO, PLEKHO1, F2R, IFT88, CPNE1, PHPT1, HDIP1, NOSIP, RAD23B, RAP2B, CMC2, PHLDA2, PLP2, PABPC4, TMA7, CSNK2A1, MT1X, ODC1, PFN1, PARP9, P4HB, TPGS2, TOMM5, TRIP12, MYCL, CNBP, PTCH1, NDUFAF3, NFYC, TMPRSS11E, IFI35, MAT2A, RPL4, MT-CO3, NDUFS2, PNKD, RPL31, DDX19B, RND3, OSGIN1, KRT13, CLCA4, AGAP1, LSM3, CLIP1, SEC11A, FAM133B, RPS4Y1, EPRS1, POLR2J, RBM38, BMS1, FCGRT, SNRPB, RO60, CYYR1, AKR1B10, LAMTOR4, P4HA2, SYNCRIP, LDLR, MAEA, DHCR24, ITGA6, HNRNPM, MRPS26, SYNGR2, SLC39A4, SF3B5, ADISSP, LARS1, ACP1, PFDN5, H1-3, ARHGAP5, TIMM13, RAB11FIP1, HSPD1, SCAF11, GOLGA7, RALB, HNRNPA3, NOP58, LYPD3, UCK2, GTF3C5, TSLIG2, REV3L, CRYBG1, CALM2, HNRNPU, EPCAM, DBN1, TRIP10, SPTSSA, BEX4, CTPS1, COX7A2L, FAM168B, ALDH1A1, ATP5MC3, UBL7, SVIP, FLOT1, PHIP, BHLHE40, DHFR, SUCLG1, MSN, EEA1, H2AZ2, APP, PPIG, RPL9, RPF2, AHCY, SDC2, PFDN6, VAMP2, UQCRHL, UBE2I, MAD2L2, OAS1, MX1, HHIP, ATP5F1A, TP63, PRAME, DNAJC10, ERRFI1, CLSTN1, PAIP1, LMO7, LAMB1, SET, NDUFAF2, RPLP0, ZMYM2, CXCL8, MEGF8, PLIN3, AKIP1, THOC3, SFPQ, RPL22L1, UBB, MRPL3, RPL5, PDLIM1, DSG2, TNS4, NDUFA3, AQP3, ST13, CPNE3, ENY2, RNF5, TRAPPC6A, SCCPDH, SNF8, IMP3, CDK1, SFN, CLIC1, CLCA2, CAMK2G, SCMH1, PRMT1, MT1F, SH3BP4, NDUFAF4, PNO1, S100A16, SMARCB1, GPX7, KHDC4, USP15, PEBP1, TMSB10, ADSS2, CASP8, PDLIM4, HLA-C, RPS13, OSTC, TRAP1, SUMO1, NCBP2AS2, TUBB, SACK1A, RRP36, MRPL2, SNRPD2, PPP1R7, DEFB1, DARS1, SLURP1, CENPK, B2M, RAB6B, SAP18, PHB1, RANBP9, NAE1, NIBAN2, CCDC47, BAZ2B, MRPL43, KARS1, CAP1, PRKX, GCC2, RBMX, ZNF721, CLEC2B, MT-ND5, COX5A, PHKB, MMP11, POP7, A2ML1, PPP4R1, DPYSL3, HNRNPA2B1, NDUFA6, TXNDC9, SLC38A2, SELENOW, RTF1, TOMM40, DDX18, PTMS, SP3, TXNDC17, PTPRZ1, DENND10, DSC2, PGBD5, CSNK2B, PDZK1IP1, RPL37, PTDSS1, LYRM4, CHCHD7, SPCS1, TCF25, RPL7A, TOMM20, MRPS18B, BRD8, RPS7, RNF183, RRBP1, CENPN, RUFY1, PLK2, H2BC12, SIX3, IGFBP2, EIF4A2, NDUFS5, ZMPSTE24, ISG15, RBP1, ID2, ITGB4, WDR1, CEBPG, SETX, RPAIN, UPF3A, ANKRD37, PLAU, EPHB3, ERO1A, DNAJC19, AREG, COL9A3, ARGLU1, OCIAD1, FBN2, TEAD2, ATP5ME, CHCHD10, H1-10, GTF3C6, ILF2, SPRR1A, DHRS3, RPL13, GIGYF2, STEAP2, TMEM45A, ANP32A, EXO5, ARF5, NCOA7, UBE2K, NUP93, CCNB1, RPS5, HMGB2, SSBP2, MRFAP1, COX6A1, TSN, CALM3, OST4, TCP1, PHB2, IER3, EWSR1, S100A8, ALCAM, RPS25, RAB10, FUS, MZT2A, PAF1, F3, CBX1, ITM2C, PPT1, HNRNPA1, C11orf58, CRYAB, NAXE, FKBP1A, NDUFB6, YBX1, IGFBP5, PRDX3, NPM1, MSH6, SRSF3, CCT3, SLC7A8, RPL3, IL1RN, CDC5L, RANBP2, MDK, RPL13A, MXD1, KRT6A, OAZ2, TNNT3, IFNGR1, ITGA2, RPL21, TXN2, S100A13, RPL6, RPL23A, PDIA4, ANKRD39, UBE2E3, CCNI, BCL11A, RPGRIP1L, TWF1, NCCRP1, CALM1, AHNAK2, PIR, MTREX, PSMD12, UBE2T, CLIC3, MRPL44, VCAN, TMEM59, LIMA1, HMGN1, PSMB4, THYN1, BMAL2, RNPS1, PYGL, ABI2, RBM39, NUSAP1, ZNG1E, ESD, VARS1, PARP1, SOX4, UBE2D2, TACSTD2, BTF3, NCAPH, RPS6, RPL27A, IRF1, PDHB, FSTL1, EHF, CXCL14, MYO10, NQO1, MYCBP, NDUFA10, CEP20, MCM2, RBX1, GNL3, ORC6, RPL41, TACC3, IQGAP1, TSEN34, CKB, IL36A, TLK1, RPL30, NIPSNAP1, GJB2, MTERF4, CCT8, GCHFR, POLR1D, NENF, BPHL, RPL8, ANKIB1, PTPN4, EGFR, SDHC, METTL26, TNFRSF18, RTRAF, RNF141, PSMB6, CCNB2, FZD10, PTGR1, HLA-E, RAB38, MT-CO2, LYPD6B, ETNK1, COX8A, GPRC5A, RPS28, DYNC1I2, CXCL2, DNAL1, XRCC1, TSNAX, IDI1, SMIM15, RPL15, CTSV, UCHL1, GALNT3, LGALS3, FDPS, TPM1, HOXA7, KYNU, ADAM23, ARLN, SEPTIN10, NUCLEOLIN, RNF213, XPO1, PMPCB, MRPS31, KLHDC3, ELOB, RPL32, LEPROTL1, ITM2B, FARSB, PDCD2, LYRM2, MEA1, YWHAG, AKR1C3, CBX5, DNAJB1, MORF4L1, PFDN4, SERF2, UBXN1, COMMD2, CYC1, ACTG2, DNAAF2, EXPH5, TUBA1A, CETN3, TBCA, ANXA2, ARL4C, DNAJA2, FZD7, CD52, ANP32B, CEACAM5, FGFBP2, IFI16, C1QBP, TAF1B, FOXO3, YWHAQ, ENAH, TRIT1, S100A14, NELFE, MFAP1, NACA, RSL24D1, SEM1, RANBP1, GTF3C3, H2AZ1, WASF2, ETS2, CYB5A, CES1, SYNE2, NDUFS7, MPC2, GNG4, COX5B, NSG1, HDGF, BUB1, RPL19, IFT52, LMNB1, PMF1, MRPL9, MIF, ZNF528, LSM14A, PTOV1, SNORC, SDC4, ANKRD10, GPX2, SRSF7, RPL24, ACAT2, UBTF, RPS12, PPFIA1, EIF4A3, NHP2, S100A7, CLTA, CRNN, FAHD2B, EIF2AK1, CXCL1, UQCRC1, DHX15, NSL1, BEX3, MRPS9, TXNL4A, ARL6IP5, TMSB15A, SSB, CAV1, NREP, CAST, MRPS5, UNC50, WDR12, TSPAN3, MRPL40, SELENOH, CCND2, PDLIM5, MLLT11, SERPINE1, NOL7, ENTPD6, PRP4K, ERCC1, RPL36, S100A12, TSKU, ADIRF, EEF1A1, TP53AIP1, EIF4B, MT1G, XTBD1, ABLIM1, RPS3A, GDI2, RPS27L, TMBIM1, KHDRBS1, IFIH1, MPDU1, MUC21, C2orf76, OBSL1, NIF3L1, SLC16A10, JUN, HES1, SEPTIN9, CDK5RAP2, FKBP7, CYP4F11, MTCH1, TALDO1, CEACAM6, NSMCE1, PLA2G4A, METTL5, LAMC2, TNFRSF12A, DAXX, NDUFS1, APEX1, TOB1, EXOSC4, SMARCAD1, PPP1CB, ING5, GTF3A, NDUFB4, LDHA, MTLN, IGFBP6, LY6K, GPC3, ZC3H13, EPS8L1, SCAMP1, DYNC2LI1, SRSF2, ACTR1B, CYTH2, PTBP3, CRCT1, KRT16, MDH1, CUEDC2, RIGI, SPRR2E, DYNLT1, UQCR11, PYCR2, TPRKB, S100A9, TIPARP, SMARCA1, DNPEP, RPL7L1, TGIF2, COMMD4, RAC1, SMARCC1, NDRG1, TRABD, ZFP36, TIMM9, BCL7C, MYC, HMGA1, EIF3D, TP53, EBAG9, KLK13, NSA2, NCOR1, LGALS3BP, TMEM158, HSPE1, GMPS, NUP35, C1S, ACADM, C1R, CFDP1, IL18, MEST, RPS27, CADM1, CUTA, CRLF1, SLK, RPS27A, MRPL28, MPG, C19orf33, RIOK3, PSD3, TKT, FLII, CTBP1, COX7C, TMEM131, JAG1, CDKN1A, TMEM123, PPIA, PAK1IP1, PCBP2, MYL12B, MICOS10, SNRPE, ELF3, ILKAP, DST, COPS8, PRPF31, POLR2L, CAPNS2, DNAL4, HNRNPH3, STUB1, RPLP1, FOSB, MYOF, PGAP1, PRDX6, IFIT3, RPS14, PDP1, N4BP2L2, FGF19, PSCA, NLN, KLF5, SNRNP70, IDH2, MT-ATP6, TOPBP1, HMGB1, USP22, S100A11, GPAA1, EIF5B, RPS23, KLF10, RHNO1, NSD2, ARL6IP1, RPL26, MMADHC, ERH, POLR2K, PSMG4, RPL11, CCT7, PNN, PRKRA, SLC9D1, DUSP23, CTTN, PAICS, C12orf57, RPL28, ATP2B1, POMP, ATXN10, BARD1, HSP90AA1, SEMA6A, MGST3, AHR, EIF3K, SSR2, EBPL, SCRN3, CXCL17, SERPINB3, ATIC, SASH1, CIAO1, CDCA7, RAB31, MTHFD2, S100P, CTNNBL1, EIF3A, PI3, MTX2, EEF1E1, UBA52, KLF6, ELL2, ADGRG1, SNU13, BMP7, FSCN1, AIM2, MACROH2A2, PSMC4, ADGRF1, TRA2B, MLEC, RPL18A, PLS3, MRPL57, TMEM50A, PPIB, PSMD14, SMAP2, BOC, NPHP1, HAT1, JTB, TLE5, SLC75A1, HSPA5, MARCKS, PCBD1, ZNF738, CSRP2, CYBA, LYAR, AUP1, PBX1, HDLBP, GPC1, ZC3H15, SERPINB5, HIGD2A, FUBP1, SH3TC1, CMTM3, AIF1L, SF3B4, TERF1, RIF1, RPA3, LGALS7B, XPA, FASTKD2, MRPL30, SPINK5, RNF7, ASF1A, NME4, DSC3, POLR1H, RPS29, HNRNPF, VMA22, HSPB1, GSR, RPL7, ATP2A2, LANCL1, FIS1, SLC30A9, OSMR, EPHX1, CAVIN1, RSL1D1, B9D1, SPAG16, LAMP1, NEK2, C1orf116, DEGS1, MT-ND4, XRN2, WFDC2, MT-ATP8, CDCA7L, RPL27, ME1, SKP1, GCNT2, DHRS9, RPL34, COXFA4L2, PACRGL, CNFN, DMAC1, SRSF6, SARAF, BLVRB, PHGDH, ROMO1, TAP1, SQSTM1, PSPC1, HLTF, IFI44, SLBP, RPS16, ID3, TMEM14C, EMC4, DYNLL2, TPR, PRPF4, BCAM, MACF1, TIMM17B, MITD1, HIF1A, RBM8A, THAP5, RPS18, RAD51AP1, RLF, CENPV, PRSS27, NFE2L1, MRPL23, HNRNPR, SPRR1B, POLD2, TIPRL, MYL6B, PIH1D1, NCAPD2, EMC8, C5orf24, SLPI, ACAA2, ZNG1B, C1D, RPS11, MUC4, OAS2, PAX9, LGR6, UBE2L6, C1orf35, TXNRD1, CPNE2, IPO5, SNRNP200, GSDMC, LYPD2, ZBED11, RPL12, PLPBP, RPL10A, LUM, MAL2, CXCR4, FHL2, TPM2, CCT2, TMOD3, ORMDL2, LSG1, EIF3H, TNFSF10, ACTB, TRAPPC2L, PHACTR2, GINS2, CIRSR, H3-3A, CDK4, RAB34, CLU, RPL22, PLEKHA3, DSTN, PRRC2A, ANO1, TMEM18, NTS, SNRPD3, CLDN1, TMEM256, GTF2F2, ADI1, CLMB, FGF10, ATF4, TRIM28, TMSB4X, GAL, PLBD1, ALDH3A1, RPS24, RCAN3, EHMT2, HSBP1, VMP1, S100A6, GAPDH, SERPINB2, CA12, CDC73, LRIG1, HSPA4L, TRAM1, GRHPR, HILPDA, LSM5, TMEM33, ATG4B, NLRP2, GCLM, KRT5, FBXO32, GNB2, KRABD4, RALY, RPL39L, ATP5MC2, KRT14, CCDC34, CHURC1, GABARAPL2, SPG21, CENPH, ADH5, YWHAH, MPST, ING4, APOL1, PRXL2A, SERPINB1, RYBP, TBC1D14, RGMA, SPINK7, KRT4, LTAP1, MRPS34, DCTPP1, BAP1, PNISR, BMPR2, CD82, RPE, COX20, ETV5, EIF3F, MCM3, TPI1, KNOP1, SRP14, ZNF281, CCL5, NDUFB10, ZWINT, MAZ, SPAG7, ACKR3, POLE4, PPP2R2C, UQCRFS1, METTL9, MND1, SPRR2A, VPS29, RFC1, MRPL22, RPS20, NDUFAB1, PDAP1, ZNHIT1, DSP, KRT17, RPL38, TMEM177, LRPAP1, RPS19, CREB3L4, POLR2F, MT-ND2, NTRK2, NUDCD2, STOML2, N4BP2, BAG6, SCEL, ZKSCAN1, ADM, CD47, GPNMB, NUDT21, TMEM44, GJA1, LCN2, ZNF703, TOP1, SLC25A13, LAMP2, XRCC6, CREB1, GMPR, HNRNPUL1, OSTF1, HSD17B11, COL17A1, DCAF16, TFAM, GNG12, HNRNPAB, ARPC2, NDUFA2, RPL35A, TM4SF1, RPS15A, TIMMDC1, GRPEL2, TMBIM6, GPX3, SBSN, AHNAK, FGFBP1, U2SURP, STARD7, COX6B1, SPRR3, LZTFL1, ITGB1, SF3B3, SRRM2, YIPF3, PTTG1, HDDC2, LY6D
Column: 13073_2024_1320_MOESM5_ESM.xlsx-cluster7_diffgenes-gene_id

Genes (1254): ENSA, NUSAP1, MT-ND3, TMEM147, COXFA4L2, CYBA, DUSP23, VPS4B, CEP20, TRIP12, JTB, OAZ1, BIRC6, MUC21, CKS2, KLK13, MRPS21, MBOAT2, KRT8, MRTO4, RPS24, RPL13, UBXN4, IFI27, TAX1BP1, AREG, CYB561, UFM1, SERPINE2, RDH10, TNFRSF12A, SCEL, TMEM219, PSMA3, IL36G, VDAC2, IER5, MSN, ADIPOR2, TIMM13, BCLAF1, IER2, PER3, RPS8, ID1, C6orf132, TRIM22, COPS9, TXNL4A, PARP9, AKR1C1, ASPM, AKR1A1, PAX9, TMC8, CRAT, TSPAN6, CCDC137, MYC, SPTLC1, GOLGB1, RGS10, UACA, RPS26, HLA-F, TRIM24, SERPINB1, PSMC1, CAPG, ATP5MF, KLK11, NDUFB4, TNRC6B, ZFR, HINT2, TUBB4B, CXCL14, TMEM41A, UBL3, ACTR3, YES1, ICAM1, NUCB2, OAS1, CA12, RPL32, POLR2L, MUC1, RPS15, GADD45A, DMKN, SOCS3, DUSP1, ATP5PB, GABARAPL2, CTSC, ATP5IF1, DNAJB4, NOP58, HDHD3, PDPN, PPDPF, LRPPRC, IFNAR1, PLAAT4, FKBP4, CYC1, PPIE, FAU, IRF1, TES, DYNC1H1, KRT7, TRIT1, MTCH2, DBI, HSPB8, TMOD3, TNFAIP2, ITM2C, SEPTIN7, MSRB2, PHLDB2, TMEM45A, ATP5F1B, ZFAND2A, ABCC5, PFN1, UBC, BRD4, S100A8, SMC4, CD74, F12, MYL6, ITPKC, ABHD11, PRDX6, CDKN1A, GPX2, GPNMB, MAP1LC3B, BTF3, SLURP1, EXPH5, ATP5MC2, CTNNAL1, PA2G4, CYCS, TMPRSS11E, IL36A, CSTB, ANXA1, RPL30, RBBP8, ITGB4, ANKLE2, JUN, CBX3, CLCA2, HEBP2, CEBPZ, FXYD3, KLHL21, DAD1, UBE2M, RNF145, NICOL1, RHOV, AKR1C3, CUX1, PSMC3, KRT78, SLC20A1, ME1, ATP5F1D, KATNBL1, SPRR1A, ELF3, MX1, COMTD1, PIH1D1, MT-ND4L, NR4A1, NEDD8, PRKDC, TYMP, TRAF4, MGP, PGGHG, ATRX, PSMA7, RPS2, SEMA3C, MARCKSL1, MAF, ITPRID2, TNFAIP3, PHPT1, SEM1, TACSTD2, PSMA5, POLR2G, UBALD2, SPTSSA, RSRP1, STOML2, GJA1, NAA10, WDR45B, MYL12B, UBE2D2, MARCHF7, CAPN1, RPL37A, EXOSC5, LPIN1, CAP1, RHCG, RPL27A, SOD1, ERBIN, PCYOX1, CHCHD1, PIM3, NUPR1, PPT1, SDHB, GRPEL2, UCHL1, PLAC8, MRPL58, HLA-DMA, LY6E, RPL18, RPL12, NDUFA2, MT-ND5, MPHOSPH6, FDFT1, LAMA3, PABPC1, OAS2, SERPING1, ABLIM1, AGTRAP, SLC25A33, HCAR2, PYGL, LYPD3, CAVIN1, BSG, CCND1, ATP2B1, RPS27, SPRR3, HINT1, CD63, PNRC1, SDC1, SS18L2, MIB2, MRPL41, DSP, LNX1, TFRC, TXNIP, ARLN, TRIM2, PDCD10, ARPC2, MIMS2, SYAP1, MRPL37, HLA-E, SLC39A4, AK2, MT1X, SSR1, ATP5MK, AKR1B1, RPL4, PARP4, BAZ2B, EIF6, FGFBP1, S100A12, DST, ERP29, H4C3, FRMD6, COL17A1, OXLD1, NDUFS6, CCL20, ALKBH7, UBE2L6, DCXR, LUM, RPS11, EPS8, NENF, ITGA2, EMC3, CIMAP1B, RAB1A, NDUFAF8, PRSS27, MORF4L1, JPT1, IP6K2, SRSF9, LDHA, RSRC1, CENPW, UBE2V2, CCNG2, PTPN1, DDIT3, ZBTB1, RPL14, KRT17, GSTK1, SIGIRR, SASH1, TMEM134, MNAT1, SMAD5, EXOSC4, UGP2, CCNL1, LMO7, RANBP9, PHGDH, PDIA4, CD9, HRAS, APOBEC3A, H1-10, SLC7A8, DSG2, PAF1, RPL35, FTH1, SPP1, HSPA6, FOSL1, BCAT2, TOX4, EIF5A, RPL35A, UBXN1, H3-3B, MGST1, FOS, APOL6, SPTBN1, GUK1, DRAP1, ARL4A, TMEM132A, SELENOW, ETS2, GBP3, SLC15A3, TCF4, ATP11B, EHBP1, CLTC, PSMC5, IFITM3, PGAM5, TMEM167A, TPM4, ADAM15, RHOC, CHCHD2, NME3, RPL26, CD47, SSU72, MZT2A, CEACAM5, NTRK2, CENPX, DDX1, EPS8L1, CES1, CTTN, KLF10, TRIP11, HLA-DRA, CKB, GSTM3, CXCL1, ADGRF1, CCDC85B, S100A10, NECAP2, KLF6, PLAUR, XPO1, RRP36, NAPRT, DENND10, DHRS3, CYP4F11, DSTN, EEF1A1, NECTIN4, SCFD1, ATP6V0B, MUC4, TCIM, ARL16, USP8, RDX, EIF4A3, SPRR2E, STAG2, ACKR3, DUSP5, CD99, ACADM, DARS1, ADRM1, LRRFIP1, PPA1, ATP1B1, ADM, EDN1, IFITM1, KLF5, FERMT1, PRNP, HSPE1, KRT31, AURKAIP1, IDH3G, MAP3K20, NDUFB7, IGFBP2, AIF1L, GPX1, VIM, RSAD2, CDC42EP1, TNFSF10, MCFD2, PSMB8, CISD3, TMEM160, MBNL1, BRMS1, TRIB1, BAMBI, SLIRP, MCL1, ISG15, KRT19, TMEM230, CHD8, KRT4, SSB, TAP1, XRCC6, WASF2, SERPINB2, NEXN, LYPD2, PRPF6, NFE2L2, RALY, MRPS34, CALM3, S100A9, NHSL3, SOX2, BDKRB1, MT-ND6, SYNE2, TMSB10, PLS1, HIF1A, CD82, LSM4, LAGE3, SOD2, KRT5, TARS1, HERC6, MXD1, GCHFR, HLA-DQB1, BNIP3L, ITCH, C1orf116, TTK, HGS, RAP2B, BAG1, ERI3, H1-4, ASPH, LAMC2, ACAP2, DDX17, RPS4Y1, DYNLL1, BST2, TAP2, HMGN2, ALDH7A1, CA2, H2AC8, FAM174C, NDUFC2, BRI3, RAB11FIP1, FKBP3, CDH13, PTGES2, DUSP2, EIF2A, OASL, MRPS16, NCCRP1, ACTR2, HBP1, LMO4, REEP5, ATP5MC3, SULF2, CLDN4, PAFAH1B3, ETV7, TENM2, PHLDA3, KGD4, TMEM40, MACF1, RPLP2, BBC3, RPL37, ZC3H15, RAC1, HLA-DPA1, PPIA, SF3B1, MT-ND2, UPP1, GLUL, MCRIP1, B2M, SFN, EMP1, ATOX1, MAPK6, CLDND1, KRT16, HNRNPAB, PAPOLA, CUL5, KPNA2, SCAF11, CDKN1B, SERPINE1, HPGD, KPNA3, CHCHD10, PPP1CB, ABCC1, TBX3, ELOVL1, EMD, KRT18, BCAS2, ALDH3A2, DAAM1, PFDN4, PRR13, SACK1A, IFI44, RPS6KB2, NINJ1, RPL19, RPL5, GPX3, IFI35, TRIP10, HLA-B, S100A16, CAST, RIPK2, BAD, SERPINB3, PITPNB, SGK1, HSBP1, PTPRZ1, GAPDH, AIM2, ORAI1, NMI, TNF, KMT2C, TGM3, IQGAP1, GNG5, MRPL14, TXNRD1, S100A7, IL1RAP, CAPNS1, BAX, RAN, MYO1B, EIF5, HLA-DMB, HBEGF, INPP1, CCNB1, ZFP36L1, GNB2, AKAP9, ETFB, DSG3, MXD4, H1-5, LSM2, CPNE3, MAL, TTC3, CHURC1, MAP3K8, DNAJC15, FUS, ATOSA, AP2S1, SF3B5, EIF3K, KIZ, UBE2S, SVIP, LIMA1, FABP6, SLK, HSPA1B, KRT13, FTL, FMO2, HSPD1, SELENOP, MRFAP1, ATP6V1F, SRM, GFUS, CD24, BTG2, TSTD1, LSM1, AGR2, ARL5B, PPA2, SREK1IP1, KRT14, PTGES3, TMEM54, APP, DYNC1I2, LGALS1, TRIM47, CXCL11, RBCK1, TMEM59, CLTA, MAL2, DEK, HES4, TUBB2A, NHERF1, SNX9, RPS5, CAPZA2, MRPL11, STAT1, CDK5RAP2, EIF4EBP1, FASN, PCNP, MDH2, MT-ATP8, NDUFS5, RB1CC1, SPINK7, CRCT1, ZC3H12A, TMEM258, PSMD13, MRPL57, ANO1, ARHGDIA, CXCL17, SH3BGRL2, ENO1, RPS13, ADIPOR1, CWF19L2, NPC2, GPX4, IL1R2, IER3, PTGR1, ECH1, SMIM22, CFLAR, SPINK5, GPR157, SUMO1, SERPINH1, TNPO1, PSMA2, PDCL3, MRPL55, SNRPD2, NACA, HLA-DRB1, CEP350, XRCC5, ZNF638, PDZK1IP1, PPIG, TMEM123, MAP7D1, PKP1, SAMD9L, EGFR, ARL4C, CALML3, PYCR1, EIF4G3, TPX2, GRINA, XAF1, COX14, MT1E, PSMC4, PRR7, EIF3I, IL18, PPP1R15A, CBX1, LYPLA1, PALLD, TMBIM1, HES2, TP63, PAIP2, SPINT2, PLK3, TUBA1C, DENND2C, ANAPC11, CLU, ASS1, RPL38, PEBP1, DNPH1, JUNB, EGR1, CRYBG1, LGALS7B, CSTA, CLDN7, NDFIP2, DSC3, BNIP3, ATP5MJ, EIF2S1, PCBD1, BANF1, ACADVL, PARK7, COXFA4L3, GADD45G, CXCL16, RUVBL2, COA4, CXCL2, TK1, NDUFS8, SAMD9, ADIRF, RPL22, MT-ND4, SUPT16H, PI3, EPCAM, CEP57, EFNA1, DNAJA1, GBP1, DLG1, PHB2, PHACTR2, SPRR2D, STUB1, TMPRSS11B, SGO2, SERPINB13, ADH7, FADS1, IRF6, SON, SEPTIN10, NDUFS7, FIS1, ZDHHC12, PLS3, RPL39, DDX27, JMJD6, SHISA5, NDRG1, CUL3, PDXK, SLC44A1, DBP, EIF2S2, DCUN1D1, BCAP31, FYTTD1, ARHGAP5, YWHAE, LCN2, NAMPT, SQSTM1, ANXA11, CLEC7A, ELL2, BZW1, OVOL1, PAXX, NHP2, KMT2E, RNF213, NCOA4, MRPL20, RAB25, RTN4, IFNGR1, SRD5A1, MDK, GADD45GIP1, S100A14, RSL1D1, C1orf122, NFKBIZ, GADD45B, MICOS10, RPL31, SEC62, FLNA, SOX9, FCHO2, EIF5B, PHLDA2, PML, MYLK, PRXL2A, DIS3, NT5C, RECQL, RTP4, RCN1, PITX1, DHX29, SPRR2A, SPCS2, SUB1, CYB5A, RAB18, PIR, FARSB, UQCRH, ZNF750, BHLHE40, PHLDA1, PLAU, DEFB1, LSM10, RBMS1, OAT, SNW1, ATF3, NDUFA11, RPS12, IL1RN, ARK2N, SDCBP2, SDHD, GJB6, PTMA, HECTD1, CEBPB, MYOF, ALDH3A1, LY6D, PSME1, PSMD1, RAB38, HACD2, AHNAK2, RPL24, PPP1R14B, RPL28, ID3, RIOK3, NCOA7, TRIM28, CYSRT1, GPS1, TPRG1, MRPS12, SERINC3, RNF141, F3, PHACTR4, CENPF, CLDN1, GCC2, SECTM1, VPS13C, RGS14, SCAMP1, PSCA, HLA-DPB1, CRYAB, EDF1, NDUFB3, UGCG, DDX5, RPL10, SAMHD1, ATP5F1C, NDUFA10, DDX18, HSPH1, CDC42EP4, BTN3A2, HACD3, TMEM179B, PDCD6IP, PRSS22, TNFRSF14, REX1BD, ABI1, KRT15, ATP6V1D, TMPRSS11D, HSPA5, SYNGR2, BBLN, TMX1, TMED10, PTMS, CORO1B, ODC1, NDUFV1, FLII, CFL1, COPB2, PMAIP1, CXCL8, HSPB1, LGALS3, FBXW5, RPL8, RPS19BP1, DUS1L, PPFIA1, HLTF, CNOT1, ERO1A, ZNRD2, LAP3, IFI6, GBP5, RTRAF, ALCAM, SERP1, SH3BGRL3, DNAJB1, PGAM1, SDR16C5, PPL, CBR1, FBXO34, PLBD1, CSRNP1, SLC38A1, RPS29, FOSB, RPS21, UQCRQ, GSN, ESF1, LSR, SRSF2, UBB, FAM133B, MYL12A, FBL, CGAS, LTBP3, ZFP36, DHRS9, TMPRSS4, RPLP0, LDHB, RPS3, RPL11, HIGD2A, ARPC4, JOSD2, ARPC5L, SRSF5, TAGLN2, UQCC3, AOPEP, CCDC91, RANBP2, GSTA1, CALM2, OAS3, RPS10, CD109, HOPX, NDUFS1, NDUFAF3, TGFBI, PPIF, NUCLEOLIN, CNFN, FABP5, MRPL43, SRP14, HDLBP, RPL7A, H1-2, HLA-C, TMEM14A, CDKN2A, RPSA, GLRX5, HMGB3, TOR1AIP2, TTC9, ATP6V1E1, LAMB1, SLC25A10, PGD, APLP2, SEC61G, CAMTA1, ADD3, COMMD6, H1-3, KLHDC7B, ISOC2, RPL13A, HCAR3, PRSS3, ARPC5, CORO1C, RPS14, TNC, ALDH1A1, TSEN34, STN1, H1-0, MIEN1, CEBPD, MZT1, ST14, FXR1, FAM50A, MRPL12, TAPBP, FAAP20, NOP16, SLPI, PSMB4, AHNAK, VDAC1, RPS9, IFI44L, CD151, CRABP2, BAG3, MYH9, ATP1B3, P4HB, RAB11A, TPI1, ST13, SELENOM, SLC25A3, ITGA6, MT-ATP6, GALNT1, FBXO6, HMGB1, IER5L, CLIC3, TOP2A, MCUB, PSMB9, RPS6, EPSTI1, SLC3A2, ATF5, CAV2, RAB10, MLF2, SPRR1B, CLCA4, SKIC3, NDRG2, VPS28, RPL18A, CDK2AP2, NDUFB5, TUBA1B, CARHSP1, SUMO2, DDIT4, FBXO32, MRPL4, CTNNB1, BAG5, OPTN, SSR4, CIB1, CALM1, CFH, TCEAL4, NDUFA13, FNBP4, THOC2, CAV1, SERTAD1, RPS16, ZNF593, HNRNPA3, GLTP, AKR1B10, TMTC3, NXF1, PSME2, RACK1, ISG20, CXCL3, CALML5, NQO1, CCNL2, CHMP2A, GJB2, MT1G, NTS, ITGB1, GBP4, ANKRD12, SNRPC, TOMM40, ZNF185, RALB, HLA-A, RPL23A, PTHLH, RPL29, NDUFB1, MRPS7, RALA, KLK10, NDUFS3, IDO1, C19orf33, CEACAM6, SLC25A39, CD59, LGALS3BP, SCAND1, EGR3, ECM1, GNAS, A2ML1, TNFRSF10B, HSPA8, PIBF1, METTL26, ECHS1, NCOA3, IL20RB, MZT2B, UQCR11, GCLM, HILPDA, CTSD, PTBP3, RPL9, PPP2R5C, CCDC59, ZNF292, CRIPT, SIGMAR1, PSMB2, CSE1L, CALU, NFKBIA, IFIT3, PLIN3, LGALS7, WASL, LAMP2, PRELID1, RPL22L1, TRIM29, AKR1C2, RPS27A, CRNN, PGK1, PRMT1, NIBAN2, SAA1, CRISP3, CXCL10, WARS1, RIF1, MAIP1, AMD1, SETX, MT-CO2, USP34, SMC2, FAT1, RNH1, SSNA1, TSPO, KLK5, YIF1B, ALDH2, U2SURP, RND1
Column: 13073_2024_1320_MOESM5_ESM.xlsx-cluster8_diffgenes-gene_id

Paper: PMC10985969 (part 3 of 12)
